Paper: PMC7744012 (part 2 of 5)
Gene lists read by software from the paper's tables and supplementary files (Rummagene). Names were converted to human gene symbols, whatever the organism studied; row order is not kept.

Column: mmc7.xlsx-Table_6_1_Total_CD4_T_cells_DEG-Unnamed_5
Genes (1173): SMARCA5, VASP, RICTOR, ITGB1BP1, HIPK1, TAOK1, MRPL57, MRPS26, HP1BP3, POLR2F, CDC42, CCNL1, LYSMD2, ECH1, ZMYM2, VPS28, FAM162A, TRAPPC1, TAB2, SLC4A7, CHMP2A, PHF3, GADD45GIP1, PRDX1, XAF1, ISG20, PSMD7, NDUFA1, ARHGAP45, TIMP1, PLP2, NDUFB7, GSTK1, C1orf162, NAXE, MYL6, PNISR, RPS25, SSBP1, CD3D, IRF7, SAP18, ATOX1, SFXN1, PLSCR1, VPS29, DGKA, MRPL33, PTPN4, RPL36AL, CNN2, MLLT6, RPS4Y1, TSHZ2, TGFBR2, DSTN, BRK1, TRIM73, HNRNPUL1, AMD1, ITPKB, MAGOH, CD164, IL6ST, STK39, HUWE1, TRAT1, TBC1D4, PDIA3, ITM2A, EEF1A1, MIDEAS, KANSL1, ANKRD49, CD99, CYBA, GLS, ESD, BRD2, RPL38, CHCHD10, NDUFB2, ARPC5L, RPL9, KDM4C, SATB1, CDK5RAP2, TMED10, IAH1, FBXW7, XBP1, SRSF6, ZNF638, CARD16, MYH9, SNRPG, TBC1D22A, TCP11L2, PDCD6, A1BG, CHMP1B, ATP5MC3, ATP6V0E1, DDX6, ATP5MC2, KLF9, FBXO11, MT-CO1, UBE2L6, C1orf56, FOS, ICAM2, HERC1, SRSF7, KMT2E, H4C3, PPP1R10, DNAJC15, DIAPH2, SRP14, STK38, TULP4, TRAF3IP3, H2AX, PACS1, MPC1, NAA38, PPP1R15B, VAMP8, MRPL14, ATP5MC1, PLEKHA1, SIVA1, PFDN1, NDUFV2, ZZEF1, ARID4A, RPL27A, PCNX1, CLIC1, CSNK1G2, TAP1, MT1X, PRKDC, HNRNPL, MARK3, PRPF8, EPSTI1, MRPL51, UBALD2, KLF2, EEIG1, OSTF1, OGT, PARK7, SPOCK2, IFNGR2, GOLGA8A, LENG8, BRD4, BTG2, NKTR, SKP1, TPI1, LEPROTL1, FXYD5, RPS18, POLR2E, C15orf61, NAA16, SMIM26, KDM5A, IFIT3, KAT6B, TXN, BSG, RELCH, KGD4, MAN2A1, AURKAIP1, GTF3A, ATP2B1, YIF1A, KDELR2, TPT1, R3HDM2, TOMM22, TRAPPC2L, TCF7, PABPC1, RCAN3, SELENOM, POLR2K, TMUB1, HMOX2, CRLF3, CLEC2B, FLT3LG, HEXIM1, TNFSF10, UBE2N, SUMO2, TRIM22, PYURF, SF3B5, SRP9, ST6GAL1, RHEB, USP34, TSTD1, GUK1, SP110, RIOK3, MYDGF, PUM2, ARPC3, TLK2, NUP153, REX1BD, NUP98, VAMP5, ADRM1, MAF, TXK, LSM10, PCIF1, WWP1, PYCARD, RIPOR2, CALR, BTAF1, RPS10, SRSF9, MT-CO2, MARCKSL1, KLF3, SNRPD2, COPS6, CHD2, ATRAID, LSM7, DYRK1A, ANKRD36B, MXI1, ATP6V1G1, TIMM17B, TMEM59, CNPY3, SCAND1, MICOS10, ARPC2, ADNP, SRI, RNF181, UBR5, TMEM14B, HAPSTR1, TSPO, ILF3, SAR1A, RASA3, HLA-DPB1, H2AZ1, ASH1L, GNG5, TSPYL1, IER2, NICOL1, CTSC, CDKN1B, MRPS34, CNTRL, GSK3B, BRI3, BANF1, NDUFA3, COX14, MRPL41, MDH1, CELF1, ITGA6, FNBP4, GIMAP4, FOXN3, ATP6V1F, IFRD1, PLAAT4, PSMB1, CYFIP2, RSRC2, PSMB8, DUSP2, SFPQ, OTUB1, RPL37A, ASXL1, WSB1, DDX21, PCSK1N, ANKRD36C, HADHA, GSTP1, NME3, ARL6IP5, PRDM1, PSENEN, CCDC88C, NDUFS7, GNPTAB, SEC11A, ATP5PB, PTMA, ERBIN, DDX3X, DYNC1H1, POLR2A, LONP2, JTB, SELENOK, IFI16, S100A4, TXNIP, ATP5PD, THOC7, ELMO1, CIAO2B, CREBRF, DECR1, JADE2, BTG1, RTRAF, HECA, CDK2AP2, RAC2, NDUFB1, MT-ND3, SSR3, TAGAP, RPLP2, EEF1B2, ENTPD4, AZIN1, DPY30, HERC5, LMAN2, HTT, SSU72, RPL3, CD3E, CSNK2B, PPP1R15A, PSMB9, HSPE1, HLA-A, COXFA4, ATP8B2, H3-3B, MIEN1, IRF9, DYNLL2, SYNE2, PSMC5, SMARCC1, TNFRSF4, MT-ND4L, TOMM5, SPCS2, METTL26, PDE7A, DDX11, PSMB3, SETD2, PSMG2, RABAC1, RAN, FTL, TMPO, SRSF3, NDUFS5, EPB41, HIGD2A, LAMTOR4, GMFG, TMCO1, FUS, VPS13C, NAA10, CIB1, UBL5, MIF, EMC6, USP48, AGTRAP, STK10, CYTH1, BPTF, ARIH1, ATP5ME, CNPY2, NDUFB10, YPEL5, FKBP2, CHMP5, DENND4A, TMEM131L, SUCLG1, CRYBG1, UTRN, DOCK8, RPL36A, STK17A, PSMA2, TIPARP, ROMO1, LAMTOR1, PPDPF, HLA-F, TMEM258, RPS17, FAM174C, OAS1, SIN3B, SELENOW, NCOR1, IFITM1, PDE4B, AKT3, NMI, NFATC3, GATAD2B, JUND, DNAJA1, ATP5MK, NEDD8, RPS27L, CDK13, DNAJC8, MON2, SRGN, TYMP, GTF2I, DGKD, TFRC, RPL23, FTH1, RPS26, PSMD4, PPA1, NUMA1, SELENOF, DGKZ, SEMA4D, SORL1, ATP5PF, TNFSF12, BRD1, PPP4R3B, TMSB4X, SNRNP70, SDHB, SLC38A1, RPS11, PDCD5, LY6E, SMARCA2, CHCHD2, NDUFB6, AKAP17A, TMA7, IL16, SNRK, FKBP11, COPS9, SERF2, KAT6A, ATP5IF1, PRRC2B, ACTR2, PIM2, NUCLEOLIN, IL2RG, PIGG, MX1, MRPL23, EIF3K, RASSF3, RAB5IF, CASK, RBM26, CD63, ILF2, SEC61G, ATXN2, TBL1XR1, NDUFB11, WNK1, KAT7, TRADD, CTSW, RBM39, ZMYND8, LRRC75A, GHITM, MAP3K1, WAPL, NDUFAF3, COX8A, SMG1, PAXX, CEBPB, AGO2, UHRF2, PPP1CB, BST2, CSTB, HSPD1, SRA1, TTN, SEM1, HERC2, TALDO1, CMPK2, VPS13A, JOSD1, GATA3, HTATIP2, ARPC1B, DRAP1, CD53, LFNG, SRM, RPN1, ING1, BOLA3, AP2S1, LAPTM4A, RGCC, NBDY, RPS5, METTL5, RPL13A, TMEM160, EZH1, TMBIM4, RBM25, SPIDR, ECHS1, GLIPR2, HCST, RPS23, NPC2, TRRAP, SPTAN1, DGUOK, INPP4B, PPP4C, NOP10, STK17B, FAM13B, ANXA1, PPP1R14B, PHF11, NDUFS6, GTF2A2, SPTBN1, CCNI, PPP1R12A, AKAP13, SUPT5H, CD46, SERINC5, NDUFA12, TNRC6A, CMTM8, NDUFS8, RSRP1, MED13L, DNAJB1, ARFGEF1, GNB2, TMEM109, NUDT1, TMEM147, RANGRF, ERGIC2, TLK1, ARID5B, SARAF, RPL13, TMC8, ATAD2B, CMTM7, MT-ND5, RPS6KA3, COX17, OAS2, STAT1, H3-3A, PARP9, MT-CYB, DYNLT1, C6orf62, CD37, NFKB1, SLC2A3, SHPRH, MCTS1, FKBP1A, DAD1, ADD1, SRP19, ST3GAL1, TMEM179B, PIBF1, ID2, ANAPC16, SNX17, RHOG, PBXIP1, LAGE3, ELOC, EIF2AK2, HSPA8, CLPP, MEA1, TRPM7, MGAT5, NDUFB9, GLRX, USP24, BIRC6, OGA, TUBB4B, ZFP36L1, PNRC1, IER5, EEA1, SLC38A2, KDM2A, CD44, PNKD, POLR2L, BDP1, ISG15, UQCRQ, SDHD, PGAM1, NDUFA13, DYNLRB1, CASP1, ATP5MF, UBE2L3, RPL4, EIF1, IFI44, MRPL34, PRMT1, KRT10, EIF5, PET100, EMC4, ATM, NLRP1, BRD10, IFITM2, YME1L1, ESYT2, RBM33, BLTP1, RPS16, CERK, ELOB, ERH, CFL1, TMEM14C, SPG7, SHFL, EDF1, H1-4, MDH2, OASL, DBI, RPS3, MGST3, MX2, FGD3, S100A11, ATP5F1E, S100A10, CKLF, EIF4A3, C12orf57, RER1, MAP3K4, GAPDH, PITPNC1, CDC26, BLOC1S4, EIF4G2, PRDX2, RASGRP1, COPE, NDUFA6, RNASET2, OST4, PCM1, CNIH4, SH3BGRL3, PSAP, SYNGR2, COX5A, FAM117B, DYRK2, ANKRD11, TBC1D2B, RBCK1, MYL12A, PSMA7, SHISA5, VPS13B, NDUFC2, RBIS, KMT2A, MAML2, PIP4K2A, SNRPB, IRF1, SLFN5, PDIA6, CDK12, BLOC1S1, DNAJC19, ERC1, GSPT1, DAZAP2, UQCR11, PSME2, PSMD8, SNRPE, EIF4A1, PSMD9, EMC7, TAF10, PAN3, PDK1, YTHDC1, ATP9B, DOCK2, PSMB10, ARF5, UBA52, POMP, PCBP1, IRF2BP2, DOCK11, ATP1A1, YTHDC2, MSI2, CDKN2D, COX7A2, PARG, WAC, PPIB, SNRNP200, RPL21, NDUFA11, TAF9, TNFRSF25, MRPL20, PCSK7, DDX24, ZNF217, SNRPB2, CDV3, PSMB6, S100A6, FAM107B, KMT2C, ACTG1, MT-ND1, COTL1, NCOR2, RPS14, ROCK1, SMAD2, CYC1, IGF2R, VIM, NASP, SUB1, ATF7IP, TRIM44, HNRNPA2B1, GCHFR, SOD1, AP1S2, PRXL2C, MT-ATP6, VSIR, UFC1, ARHGEF1, GOLGA4, SUN2, SERTAD1, EHMT1, EP300, GADD45B, ACIN1, MLLT3, CUTA, LSM3, UGCG, SLC3A2, PSME1, GSTO1, PPP4R3A, DDX3Y, TBCB, RPL12, DDX60L, ZNRD2, NDUFB4, MARF1, RPS9, RNASEH2C, TGOLN2, MT-CO3, IKZF1, ANK3, FAU, SAFB, MAP4K4, TRMT112, B2M, NELL2, PIN1, SLC39A10, ZNF331, PRRC2C, TMEM156, DIDO1, TMEM63A, RPL28, ARHGDIA, ANAPC11, ITM2B, FOXP1, RNF168, MPHOSPH9, EML4, FMNL1, JAK1, ANKRD36, LEF1, ARID1B, NCBP2AS2, COX5B, RBX1, FYN, LAMTOR2, IFI6, CMTM6, UQCRFS1, MYCBP2, PRDX5, UBE2D2, NDUFC1, ITGA4, RPL35, ATRX, MT-ND4, LBH, PPP1CA, GPATCH8, NAPA, PGK1, MACF1, TESPA1, PGGHG, PRKCH, TRAM1, TSPYL4, TTC39C, IL32, BRD9, RNF213, SBNO1, RNF7, RAB5C, IST1, ZBTB1, NDUFA2, ATP6V0B, HIF1A, PCF11, YWHAB, UQCR10, BCAP31, SRRM2, RHOA, MCL1, STAT2, MRPL52, SPCS1, NCOA3, C19orf53, PTGER2, HLA-DPA1, SEC11C, NDUFAB1, SENP6, STUB1, CD74, ZFP36L2, NPM1, MT2A, NSD1, ALOX5AP, ARL2, SIRAL2, NFKBIZ, JUNB, OSTC, TLE4, SLC75A1, PRELID1, LSM6, ATP5F1D, SELENOT, FYB1, LRBA, H1-3, TBCA, PPIA, PLEKHJ1, SVIP, FOXO1, TMSB10, RPS29, CHD1, COX7B, ARID4B, RALGAPA1, DLG1, ARHGAP4, OCIAD2, TMEM230, PTGER4, MRPS21, NDUFB8, INTS6, C1QBP, SNU13, LPAR6, MTLN, TRIP12, UQCC2, PSMA5, H2AZ2, MBTPS1, LSM2, AAK1, SAMD9L, NAP1L1, GBP1, VPS13D, AHCTF1, FRYL, IMP3, GOLGA3, SSR4, SDHAF2, TXNL4A, UBTF, ABLIM1, NIPBL, ISCU, TNFAIP3, PRKCA, SDF2L1, CD81, NDUFB3, UBQLN1, DUT, YJU2B, MPLKIP, AGTPBP1, COX6C, GOLGA8B, CELF2, EXOC4, KLF13, WTAP, NDUFB5, DIP2A, CD48, CD96, STX16, CBL, SOS2, COX6B1, OAZ1, ACTB, CISD3, CYLD, TNRC6B, KRTCAP2, SRSF11, TRA2B, UTY, AHNAK, SNRPN, ZFC3H1, MRPS12, CCND3, RBM6, SERPINB1, EIF3L, ZNHIT1, WDR83OS, CYTIP, ITPR2, DOCK10, ANKLE2, MAL, IER3IP1, DDX60, CD2, TUT4, KLF6, RNF216, SUMO1, ARID1A, CNBP, EIF6, EMP3, UFD1, TRA2A, EIF4B, APOL6, SSNA1, ETS1, CDC42SE1, PABPC4, CYBC1, NPEPPS, SEC61B, MYL12B, SLC66A3, PRKCB, ARL6IP4, ARHGAP30, HLA-C, IFI44L, ZFP36, IFIT1, TMX1, MARK2, ARHGDIB, BLOC1S2, HELB, DTX3L, PLCL2, SMG6, AKAP9, SP100, PCMTD2, NIN, TMBIM6, CLTB, CNST, MRPS6, UBAP2L, SSR1, CLDND1, ARRDC3, CDC42SE2, CAPZA1, RPL17, SF3B1, SF3B6, ANKRD44, EEF2, PCMT1, ODC1, BCL11B, JMJD1C, H1-2, GLG1, DCXR, BCLAF1, EGR1, HNRNPU, SACM1L, MIDN, SUGP2, TMEM219, PPIH, RABGAP1L, ATP5MJ, MICOS13, PRR13, PSMC3, IFT25, SPEN, POP5, CHD4, TRABD2A, SNRPC, ARGLU1, HMGN2, PKN2, ETFB, CHD3, SAMD9, TOP2B, PSMB2, SENP7, FOXJ3, HNRNPA0, CCNL2, PRKAG2, ARLN, B4GALT1, TMEM50A, HECTD1, DDX17, FOSB, ATP5F1C, SNRPD1, RPL14, JUN, C22orf39, SF1, GZMM, NHP2, CHD7, BCL9L, JPT1, PRDX4, SLC20A1, ZFAND5, RANBP1, NDE1, DHRS7, GTF3C6, TSPAN14, PAG1, REEP5, COX6A1, HLA-B, NOP53, PRDM2, ZC3HAV1, TSPYL2, PFN1, RBL2, TNIK, TUBA1A, PUM1, ATP5MG, NUFIP2, POLE4, MRPS18C, LAP3, MT-ND2, MPG, MRPL43, DDX5, RPS19BP1, TLN1, CAMK4, DDT

Column: mmc7.xlsx-Table_6_3_CD4_T_module_genes-Table_6_3_Genes_used_for_module_scores
Genes (31): SAMHD1, SP100, IFI6, IFITM1, IFNAR1, IFITM2, OASL, PSMB8, IFIT3, ISG15, SETD2, PTPN11, NDUFA13, OAS1, STAT2, ADAR, EIF2AK2, CDC37, IRF7, HLA-F, IFIT1, MX1, STAT1, OAS2, BST2, SHFL, XAF1, IRF9, MX2, ISG20, PLSCR1

Column: mmc7.xlsx-Table_6_3_CD4_T_module_genes-Unnamed_2
Genes (28): CDC37, GBP4, GBP5, SP100, NUB1, OAS1, MT2A, IFITM1, PARP9, BST2, GBP1, PARP14, B2M, CASP1, IFNGR2, IRF7, HLA-DPB1, SHFL, ACTR3, STAT1, OASL, TRIM22, NMI, CALCOCO2, OAS2, IFITM2, HLA-DPA1, GAPDH

Column: mmc7.xlsx-Table_6_3_CD4_T_module_genes-Unnamed_3
Genes (28): NCK2, PTPRC, PDIA3, TNFSF10, MIF, BCAP31, PRELID1, PYCARD, CYLD, SP100, ENO1, BCL2, YWHAB, RBCK1, GSTP1, PARK7, ATP5IF1, ACAA2, DDX3X, NDUFA13, CTSC, YWHAZ, TMBIM6, CD74, PPP1CA, CHCHD10, BIRC6, IFI6

Column: mmc4.xlsx-Table_3_1_DEG_COVID_vs_Healthy-B_cells_Differentially_expressed_genes_between_healthy_and_COVID-19_patients
Caption: between acutely ill COVID-19 patients (moderate and severe groups) and healthy controls (Figure S2; **Table S3**)  Table S3. Differential Expression Gene List and Gene Ontology List Comparing Healthy and Acute COVID-19 Patients, Related to Figure 1
Genes (1116): AP1G1, GPSM3, THAP5, CXCR4, SEC62, G3BP2, SUZ12, TYROBP, HLA-C, YPEL5, WASHC4, ITM2B, SH3GLB1, SELENOS, NUFIP2, YPEL3, BIN2, TMED2, RASSF5, ACTN4, NDUFAF3, VAMP5, DAD1, IAH1, ENO1, FAAP20, TSPO, CHMP7, RPN2, BCL7C, FOXN3, SSR4, XAF1, PET100, PPP4R2, NCOR2, COPS9, UVRAG, STK38, RAB8B, CD81, CCL5, RHOB, NAXE, N4BP2L2, CNST, SENP7, MYL6, MRFAP1, CCR7, S1PR4, S100A9, COX19, CNOT2, TLK1, ANAPC11, SMARCA5, TRA2A, CAPNS1, UQCRQ, CEBPG, AKR1B1, PPP6R3, SOD1, UBE2L6, PSMA2, MRPL54, NFKBID, HNRNPL, CHD7, GPBP1, C11orf58, TRAPPC1, RSRP1, TBC1D22A, TXN, TUT7, CTBP1, POLR2I, UBL7, CHORDC1, ANXA2, TGFB1, RAB21, C1orf162, GADD45GIP1, VRK2, PTBP3, HLA-DMB, RAB4B, RSRC2, STMP1, ATP5F1C, HNRNPA1, UBE2M, EPB41, NUB1, RACK1, COX7C, IST1, NDUFA2, PAK2, FOXJ3, MGAT5, JAK3, ATXN2L, YBX3, RAB1A, ZNF770, GIGYF1, BIN1, QKI, FBL, ABT1, LBH, STK24, CD79B, NGLY1, PJA2, PELI1, COX6A1, NDUFS5, SMIM26, BIRC3, S100A12, HEXD, SRSF8, NHSL2, HBS1L, TMEM131L, CYBA, PIP4P1, COPS2, MNDA, HERPUD1, BROX, TBCC, BOD1L1, PSAP, PPIA, RAB14, ATP5PO, UTRN, LSP1, TBC1D10C, SPAG7, IRF9, NCOA3, EEA1, TAF10, ZFX, MDM4, FXR1, EID1, ANXA1, DOCK11, SON, IFIT3, DNM1L, SMAP2, TBL1XR1, BIRC6, PCGF5, EIF3D, CLPTM1L, UBA52, RNF167, SENP6, MAP2K2, KMT2E, LDHB, P2RX5, USP15, IRF1, CDK14, ARRB2, FAM111A, HSP90B1, COX5B, ALDOA, HNRNPDL, STXBP2, CRCP, GNLY, UGCG, LMO4, PARP15, CYP20A1, HLA-DOB, CLTA, ACIN1, NDUFB2, PAN3, CREBRF, MTREX, EIF5, BASP1, PRELID1, PPP3CA, ITGB2, NDUFB11, ZNHIT1, RELB, NKG7, ETF1, GPR183, LRRC75A, PNRC2, RAMAC, PDAP1, FCER2, SRSF2, SNRPE, NDUFA9, CSNK1G3, NDUFS3, NCF1, ESD, RPLP1, FOXP1, S100A10, COX7A2L, ATP5PB, VPS13C, STAT1, STMN3, PPP4R3B, CHMP4A, HINT1, SRSF5, STAU1, PRKDC, ARID1B, IL4R, GNAS, APPL1, CCDC32, SRSF7, ATP5MG, EGLN2, BRD4, DUSP1, SH3BGRL3, TCF3, POLD4, NUCKS1, SLIRP, VAV3, RBM39, NDUFS4, KARS1, RGPD5, PUM3, CALHM6, USF2, FNBP1, CSKMT, SELENOH, PPP1R2, OXA1L, LSM8, MRPL51, NDUFA13, GPX1, SINHCAF, RPLP2, CNPY2, CD79A, INO80, IRF7, SERBP1, LRRFIP1, TNRC6B, MCUB, COMMD3, SGSM3, AIF1, MYDGF, CLK1, RNF19A, RNMT, IDS, CCSER2, MARCKS, CTNNB1, PTPN1, HMGB2, PMF1, PLAAT4, RTRAF, CTDNEP1, SELENOF, IKZF1, TSPYL2, PPP1R15B, SRSF11, ZNF326, EIF4A2, CAPZA1, TRAPPC6A, CD55, MBD4, TRIM22, SBDS, PSMD4, MXD4, SPCS3, ATP5MC2, PDLIM2, GRN, DNAJB14, LUC7L3, RPSA, PARP9, SLC25A36, FGD2, SNW1, MIA2, PIM3, SFPQ, IFI27L2, GTF2E2, UBE2D2, ACAT1, SYNGR2, NRDC, SRSF10, TRPM7, EIF3H, JPT1, PLEKHA3, DDX39B, NPM1, KANSL1, MX2, EXOSC6, CNOT4, WDR43, STAT2, HSP90AB1, DENR, RBMX, UBXN4, NSMCE1, C14orf119, PPP4R3A, ICE1, CCNH, IQGAP1, GPCPD1, ICAM2, TXNL4A, MMP24OS, CBX3, UTP23, METTL9, C19orf53, RHOA, FOSB, RIOK3, CARD16, GPATCH11, MEF2A, TMEM156, P4HB, CSNK1A1, PABPC1, NFU1, SDHB, HNRNPA1L2, YWHAE, PITPNB, IL10RA, MBP, STK17B, SERTAD1, ABCF1, PDS5B, TAF7, GABPB1, RAP1GDS1, HNRNPH2, SH3KBP1, UQCRFS1, ING4, TXNL1, NDUFA11, FAM107B, STMN1, PHF3, NOSIP, AKAP13, TMEM147, PIBF1, ZRANB2, PYCARD, BACH1, ERICH1, HOOK3, GADD45B, MAP4K4, DDX21, CST3, FAM76B, ATF6B, MTLN, RNASE6, FCER1G, ARLN, CEBPZ, RASGEF1B, JMJD1C, WTAP, SSBP2, EEF1A1, RERE, PAFAH1B1, SRRM1, PDCD4, ATF7IP, CDK5RAP2, FRYL, IL32, DYNLL1, BRAF, EPC1, JAZF1, LYZ, LAPTM5, ZNF90, BBLN, DUSP2, COMMD6, MAZ, BANK1, PLEKHJ1, ZMAT2, GSDMD, MX1, ZC3HAV1, CD27, BRD7, RNF213, PHACTR1, PSMB7, S100A4, UBC, TIMM13, NHLRC3, SELENOM, UQCRH, DCXR, EEF1D, CHPT1, SSR2, COX7A2, CEP95, AREG, LGALS1, LTA4H, TIAL1, RAB5IF, PGGT1B, KLF2, ZNF652, SP100, ASCC3, HNRNPC, NSD3, SPTAN1, PSENEN, RAD50, DTX3L, CTSD, POLR2J3, CCNK, TLK2, NBDY, SET, BCL2, AP3B1, MYCBP2, BUB3, STAG3, SARAF, TMPO, GLIPR1, STK17A, FAU, CNOT1, EDF1, S100A8, NICOL1, UPF2, MAT2B, EIF3F, TMEM160, NFKBIA, CCDC50, UQCR10, C8orf33, GRB2, KDM2A, ADAM19, TMED9, RGS2, URI1, ITGA4, ZNF581, ACBD3, MGAT1, TSPAN33, ATP5MJ, HLA-DQB1, JUND, C1orf56, IMPDH2, TRIM73, NDUFA1, H1-10, SSBP1, CHCHD10, RO60, STAT3, CCNL1, RBBP6, UBE2R2, EIF3I, CALM1, PRKD2, PHTF2, HVCN1, CEMIP2, ARL8A, ZCCHC7, IMP3, SERP1, DEK, HSPA5, DPM1, HSD17B10, BLOC1S1, NDUFB7, MAP3K8, COQ7, CRYBG1, ERO1B, RAB11FIP1, TPT1, ABRACL, EIF1AY, FCMR, TUT4, TMOD3, RASSF3, CGGBP1, PRDM2, SPIDR, BRK1, CORO1A, CDV3, CFLAR, C16orf54, WASHC3, TMEM256, MIDEAS, JUN, AMFR, TRIP12, TCF25, ORAI1, HIF1A, PKN2, TSC22D3, CFAP97, COX6C, EAF2, LTB, EVL, PAXBP1, DYNC1LI1, CDC42SE2, SNRPB, SUB1, CD180, ANP32E, SELENOK, IFITM1, FTH1, NSMCE3, VEGFB, CD22, NDUFAF8, TMSB4X, OSBPL10, RALY, IER5, VTI1A, POLR2J, CYRIA, NIPBL, SHOC2, AKIRIN1, IFRD1, PRXL2C, TMEM131, PFDN5, EIF3L, UBXN1, SRSF6, CALM2, EEF2, NSD1, KIF2A, ZBTB20, NDUFS7, GRK2, PHF6, NBEAL1, TIMM8B, EIF2AK2, HSPD1, AFF3, MRPL55, SUPT4H1, HNRNPU, XRCC6, CUTA, ALG13, PPP1R15A, MCRIP1, TUBA1A, HSP90AA1, EML4, RBM38, ZBTB24, C6orf62, CTSS, LAMTOR5, ATP6V0E1, CSNK1G2, HNRNPH1, B4GALT1, PLEK, TMEM59, PLEKHO1, NACA2, MZT2A, BCL11A, ODC1, HNRNPA0, CD52, SNRPD2, SPI1, CDC42, DDX3X, NUCLEOLIN, EIF4A1, SMCHD1, COX17, RNF181, GYPC, PDIA6, STAG2, DMAC1, NDUFS8, NDE1, ZNF292, CLK4, PTGES3, ARHGDIB, SCP2, TCL1A, GUK1, TMEM238, RAB3GAP1, TIPIN, SNX9, UQCRB, ZNHIT3, EVI2B, FBXW7, COMMD2, CDK5RAP3, CUL3, EIF1B, ANKRD36B, LYRM4, MSN, UXT, VPS4A, CLEC2B, DAZAP1, GNB2, TBC1D1, NCK2, LPGAT1, NDUFB6, MKNK2, PCBP2, GNAI2, PSMA4, UBB, LST1, UBL5, DNAJA1, CAMK2D, SLC25A6, OST4, VASP, THUMPD1, PDCD10, PPP1CB, COX4I1, MIF, ATP5F1E, USP34, NIPA2, POLR2L, GSAP, IRAK4, ZC3H15, TAF1D, IQCB1, ATP5PD, SERF2, DBI, PSMA7, RBX1, USP3, IFITM2, EIF3M, ELOB, PKM, COPE, LCK, IRF8, TOMM7, TMED4, DOCK2, OAZ1, C12orf57, MED4, NIN, MED13L, EIF3G, PDIA3, TRAF3IP3, CYBC1, FERMT3, IER2, INO80D, NDUFB1, SOD2, SAR1A, OGA, PLCG2, ANKLE2, GLS, SELENOT, HEBP2, FTL, IFI16, PHKB, TNFSF12, WHAMM, RTL6, HNRNPAB, POLR2G, STRBP, ABHD17A, STIM2, ERBIN, WAC, KMT2A, R3HDM2, RPA3, MYL12B, CIAO2A, ZNF644, DDX5, PCSK7, RBM23, ZNF451, SLC38A1, NFKBIZ, IGBP1, ATP5ME, UQCR11, PPHLN1, LSM12, ATP5IF1, JCHAIN, OGT, RALGPS2, TRA2B, NSA2, PIK3R1, NAA38, SDCBP, TENT2, EEF1G, DIAPH2, CHD4, PLSCR1, TRABD, NEDD8, RPLP0, DDX6, PRR13, SS18L2, GMFG, TLE4, MIER1, ZNF331, NAMPT, IFI44L, VPS51, PARP8, RBM48, CNOT9, PLAC8, USP48, ARHGAP45, LCOR, KDM4C, KRAS, ZDHHC2, HERPUD2, KDELR1, GLTP, CDK13, NDUFS6, SLC38A2, MAPK1IP1L, NHP2, MYL12A, APLP2, BCL2A1, EIF3E, VAMP8, YY1, LAMTOR4, CSTA, CCDC12, GOSR1, FCN1, NASP, YWHAB, MAF1, THAP12, EIF5A, SLC25A37, NCOA7, MTPN, DMXL1, ZFC3H1, SRRM2, COXFA4, LEPROTL1, BZW1, FCGRT, MECP2, ADAM17, CAST, DGKD, SIPA1L1, COX7B, CSTB, TMED5, SDR39U1, USP12, SEM1, TUBGCP2, FXYD5, FOS, PTEN, NAP1L4, TUBA4A, RBM6, PSMB3, ST8SIA4, METTL26, TRIR, TUBA1B, HLA-DMA, USP6NL, HLA-A, SMG1, MTSS1, TCERG1, SELL, SPIB, PCMTD1, SNX6, SRSF9, DDX24, YME1L1, WASF2, CD3D, SF1, UBXN2A, ATP5MK, PPP1CA, REX1BD, NFKB1, PPP1R10, MOB1A, CYLD, UIMC1, SMARCD1, P2RY10, JTB, JARID2, PHF10, PGP, RASGRP2, SF3B5, S100A6, PRDX6, FAM133B, HLA-DPB1, MYC, COX14, CDC73, HLA-B, NUP58, NDUFB3, ATP5F1B, CCDC6, TENT5C, TNFRSF13C, CXCR5, HCST, HLA-DRA, CD83, ATP5F1D, GPR18, CD40, TUBB, SRSF3, SAT1, ILF3, YWHAZ, SETD5, HMGN2, REL, IKZF3, TMBIM6, PHC3, KLF13, CFL1, ELOC, SEL1L3, DNAJC10, SELENOW, STRN3, PTPN2, CD63, CHCHD2, PIP4K2A, DYNLT3, KLF6, OTULIN, DCTN3, TXNIP, B2M, ADNP, UBALD2, BDP1, CAP1, TECR, USP24, COX6B1, HLA-DQA2, GNG7, FGR, ALYREF, APRT, TYMP, ATP5MC1, LAMTOR2, YTHDC1, RBM33, H1-4, CKLF, MESD, SRGN, ZNF318, AP2S1, TMEM258, EXOSC8, HNRNPD, RNASEH2B, TKT, BUD23, LMAN2, BCL10, TBC1D5, MCPH1, RCN2, INTS6, NSF, PRP4K, ARHGAP30, SQSTM1, P4HA1, TZMP1, DBF4, ETS1, CHD1, SPCS2, SDHC, KTN1, ARGLU1, U2SURP, PAXX, ARHGAP24, LRCH4, DHX29, ZC3H7A, ARL5A, ERGIC3, HIKESHI, FNBP4, GSTP1, NDUFB9, PFDN4, HSBP1, PSMA1, MYO1G, TCEA1, NOP53, CDC42SE1, TMSB10, RBM3, UFD1, TRMT112, RIPOR2, SOCS1, RRP15, KMT2C, MBNL1, SNRPF, PNOC, NIPSNAP2, ACTG1, RANBP1, VSIR, ATP5PF, SEC22B, ATP5F1A, CD69, PRKCSH, UBE2S, GAPDH, NPC2, H3-3B, RTF2, ATP5MF, SUN2, GSPT1, ENSA, DNAJC21, USP7, BLTP1, ELP2, NAP1L1, PTPRA, HP1BP3, SENP5, H3-3A, CD74, ATP5MC3, RESF1, FCHSD2, FBXW11, ASXL1, TLN1, ARL4A, KPNA4, PPP1R14B, ATXN7L3B, ARL6IP1, GSTO1, BSG, CTSZ, PFN1, TULP4, CLINT1, CD46, TGOLN2, ARPC5, EHMT1, ICAM3, BTG2, RAB11A, CIRBP, AMD1, KAT7, S100A11, SNX29, MGST3, ETNK1, HHEX, RUBCNL, MALT1, MAP4, IDH3B, TRAPPC10, GAPT, CNBP, SP110, SHKBP1, MAP1LC3B, MBD2

Column: mmc4.xlsx-Table_3_1_DEG_COVID_vs_Healthy-CD4_T_cells_Differentially_expressed_genes_between_healthy_and_COVID-19_patients
Genes (1256): NEDD8, IDS, GLTP, STK38, COX11, RBM33, NASP, HMGN1, CDC14A, PPIA, PRELID1, SNRPF, DNAJC21, ATP5PO, PSMA2, UBE2B, CCDC167, LDHA, UBE2G2, FYN, CSNK1G2, RAB3GAP1, CHD3, GBP2, USF2, OSBPL10, TNRC6A, NME3, CCSER2, CDC42SE1, SET, SMCHD1, SPAG9, SLC38A1, IAH1, SKAP1, BIN2, TPM3, MMP24OS, SSBP1, TOX4, OGA, STK24, JAML, C6orf62, SP110, MAP4K4, SH3BGRL3, TIMM13, PRDX5, NDUFS8, SRSF10, CD7, RAP1B, FCN1, GIMAP4, USP12, ATXN7L3B, TXNL4A, PA2G4, ACTN4, ALG13, TXNDC17, ZMYM5, IFITM1, EMB, RIPOR2, U2SURP, ZMYM2, BRK1, ZNF638, GSTP1, NDUFS5, CAPNS1, PPP4R3B, BOD1L1, PFDN5, AFF4, HBS1L, SFXN1, YWHAE, ETF1, EVL, ARLN, TRPM7, MYL6, CLTA, PRRC2C, SH2D1A, URI1, FAM107B, RBM39, TTC39C, IFNGR2, PRKDC, SELENOM, CFDP1, COPE, PTPRA, SMC5, TARS3, TIMP1, DUSP5, TPM4, INO80D, JUN, GPCPD1, LPAR6, IQGAP1, ARID5B, RBM6, RO60, CYRIB, NOSIP, REX1BD, SNX6, RWDD1, BRD9, RNF213, THRAP3, TRAM1, SELENOK, TGOLN2, ACTB, CAPZA1, BRD7, LST1, POLE3, TYMP, NDUFB2, RPN2, ARID1B, CTSS, CDKN2D, ALOX5AP, SDHC, RTRAF, FOS, ID2, TCERG1, SLIRP, TUBA4A, TMEM131L, ATP8B2, MIA2, CD3D, COXFA4, MALT1, PSMD12, CLK4, DPP4, SGTB, ADAM17, VPS13C, VDAC2, BLOC1S1, GRK2, BCL2, TNFRSF4, ARFGEF1, LPGAT1, EIF3D, ZFR, ALDOA, TMSB10, ARID2, TSR2, CA5B, CSNK1A1, ARL6IP4, MAT2B, BDP1, SLCO3A1, GADD45B, HNRNPA0, TOMM5, ASXL1, UBALD2, S100A6, MDFIC, SRSF9, ZMAT2, NFATC3, ACTN1, GSTK1, APBB1IP, DNM1L, CXCR4, NDUFB7, PKN2, XRN1, FBXW7, UQCRH, PET100, DOCK2, EEF1A1, KIF2A, PRP4K, H3-3B, LAPTM5, ZNHIT1, TMED2, VEGFB, CYP20A1, RBM23, SRPRA, CCDC82, NXT1, THOC7, SYTL3, SYNE2, TIAL1, DTX3L, LSM3, MTPN, SESN3, FXR1, CDC42SE2, MBNL1, SH3GLB1, MAF, RGS2, EIF3F, TMC8, ARHGAP5, SLFN12L, PPP1CB, CD3G, GTF3A, LBR, CTDNEP1, TRIR, VSIR, G2E3, PTGER2, PDCD4, ATP5MC3, UBL5, GADD45GIP1, CD27, RNF7, DGKA, EVI2B, NDUFA3, SIAH2, FCER1G, MED10, PTBP3, VPS4B, PHF20L1, COPS2, MXD4, FBXO21, SP100, DNAJC3, CST7, LITAF, DBF4, TRIM22, PDS5B, NPC2, HNRNPH1, SMG1, S1PR4, ZBTB20, CTCF, PAXX, KMT2A, ATXN2L, PASK, UBB, ATP5MF, PPHLN1, EIF3H, COX6A1, ZNF331, PCGF5, ANXA2, SLC39A10, AP3M2, TECR, FTL, PRXL2C, ATP5F1C, ADNP, ACIN1, TMEM147, ITGB2, CORO1A, SF1, ALYREF, PSMD1, MLLT3, ANKRD49, SRPK1, RGPD5, HERC5, ANKRD36B, ATP5F1E, RBMX, ANP32E, NACA2, HOOK3, PIP4K2A, RNF181, CMTM6, ATP5IF1, CCND2, TUBA1A, N4BP1, NUCKS1, ZNHIT3, GOSR1, DDX21, CD99, EEF1G, NCBP2AS2, THAP11, SUN2, EIF3E, SQSTM1, CTNNB1, MDM4, RHOA, LY6E, STAT3, VPS4A, RRP15, ZC3H15, NSRP1, SNRPE, HLA-B, RSBN1, SENP6, PTAR1, CLDND1, TENT5C, CDK13, KLF6, CALCOCO2, DPM1, KDELR1, DDIT4, EIF1AY, VIM, HUS1, UQCRC2, PTPN2, RASAL3, NSA2, ELMO1, ATP5PB, SUB1, TSC22D4, YPEL5, CLINT1, SEC14L1, SRGN, PPIL4, SFPQ, PPP1R14B, TIPIN, RCAN3, CHD7, UBR2, PPP1CA, TPP2, AP2S1, LYRM4, PFN1, SMARCA2, NSMCE3, SURF4, PTPN6, NUB1, CHMP4A, NUFIP2, BRWD1, NR3C1, SKIC8, EIF2AK2, TMPO, JPT1, CHRAC1, AGTPBP1, CD8B, SERF2, FCGRT, STAT4, MBD2, ZNF451, EXOSC6, SCAND1, STRN3, CYBC1, RFLNB, GSK3B, DMAC1, PHF3, IRF9, DNAJB1, SLC25A6, NRDC, RSRC2, VAMP8, PCBP2, KMT2C, SUPT5H, HNRNPD, UBE2D2, FOSB, AP3B1, MRPL47, TOR1AIP2, GPX1, RAB5A, TMED9, SRRM2, NAP1L1, RPLP2, TCEAL8, PRDX2, VASP, PPP4R2, CHD1, GYPC, CARD19, CSGALNACT2, KLF13, BCL10, TPT1, NKG7, ZFP36L2, PNRC1, ZDHHC2, FBL, CTSW, SUCO, RSRP1, PTGES3, IRF7, BRD4, SPOCK2, CCL5, ARGLU1, NFKB1, PSAP, AP2M1, TLK1, MED28, RAB11A, NAP1L4, EHMT1, LYAR, UBE2M, UBE2R2, KANSL1, MTRFR, WTAP, IRF1, RNMT, ARHGDIB, RBM8A, TCF25, TCF7, TYROBP, SMAP1, HSPD1, RIOK3, STK17B, LETMD1, ABCF1, TBC1D10C, IDH3B, DOCK8, CGGBP1, PGP, EIF3M, CYTH1, PHACTR2, ELOC, PPP1R2, SMDT1, PIM3, GPR171, CEBPB, OXA1L, SLC25A36, FXYD5, BROX, NSMCE1, DNAJA2, TNFAIP8, EIF5A, RAP1GDS1, CSKMT, NIN, LSM12, TMEM123, EPB41, EPC1, PHC3, ANXA1, CCNL1, NDUFAF8, AIF1, S100A8, SELENOH, ITK, IL16, WASHC1, PIM1, P2RY8, TNFAIP3, STN1, EIF3J, ATP5MC1, DYNC1LI1, FAM89B, HP1BP3, NDUFB1, H1-10, KDSR, NDUFA13, MKRN1, SUZ12, CCNH, MAPK1IP1L, NCOR2, TUBA1B, MX2, GPBP1, CD3E, CFAP97, LAT, EVI2A, HCST, SPTAN1, SUMF2, RFC1, RBM17, CTBP1, CD46, OTULIN, EEF1D, ADAM19, COTL1, BTG2, CAPN7, PPP3CA, CNOT4, DEK, PURA, TMEM238, MYO1F, CD69, RPA3, ZBTB25, SEC62, USP48, C14orf119, PHPT1, NDUFB9, GPR183, FBXW11, ZC3HAV1, PSENEN, CALM2, ZBTB24, TAF7, HSP90AB1, CASK, SDR39U1, CALM1, CRTC3, DDX6, SNRPB, HLA-DRA, PRPF6, PPP6R3, NDUFV2, HDIP1, TMF1, STT3B, KLF3, BSG, LGALS1, GNLY, NGLY1, RAB8B, HIKESHI, OAZ1, RTL6, YTHDC1, MED4, SAMSN1, NDUFS6, R3HDM2, GNAI2, INTS11, RAB21, IFI44L, CD74, LSP1, PHF10, JTB, DEGS1, ISCA1, TNFSF12, H3-3A, ANKRD11, ATP5MJ, PMPCB, IL7R, KIN, WWP1, TNFRSF25, ZDHHC12, NSF, YY1, ADGRE5, THAP12, BLTP1, ANKLE2, HNRNPC, FNBP1, PRDM1, FOXJ3, JUND, NDUFB3, JMJD1C, ICAM2, RTF2, TNIP2, GRAP2, SP140L, FAU, ERICH1, SSR2, DNAJA1, ZNF652, ATF7IP, SYAP1, SELENOW, NDUFS3, S100A11, ABRACL, PEBP1, COX7C, AKAP13, RNF19A, LTA4H, GABPB1, BEX2, DUSP2, CTBS, VMP1, SELENOT, PIK3R1, DUSP1, ATP5MC2, IER2, CEBPZ, ARHGAP45, ICE1, BIN1, ERN1, COX7B, NDUFS7, RNASEH2C, ATF6B, PPP1R15A, TOB1, DDX5, KMT2E, ITGB1, HIPK1, RANBP2, NFKBIZ, CDV3, REL, LUC7L3, PCSK7, COPS9, NIPSNAP2, MESD, PPWD1, HOPX, XPO1, TMEM50A, SPN, RBM38, TRA2B, BCL11B, IRAK4, CITED2, PRDM2, LONP2, IRF2BP2, CLK1, ATP5F1D, UQCRQ, TRAT1, OGT, OST4, MRPS5, COX6C, TRMT112, RAB5IF, RPLP1, STAG2, KCMF1, TKT, ILF3, IGBP1, TALDO1, ZFX, WDR83OS, EHD1, HAUS3, ETNK1, EPSTI1, EZH1, RAB1B, DDX24, IST1, ZFC3H1, SECISBP2, TGFB1, DDX39B, MAL, JAK3, NAMPT, TM9SF3, RASSF5, MECP2, MTLN, LAMTOR4, PITPNC1, IFIT3, ITGA4, NOP53, MYO1G, MAZ, KLF9, IKZF1, SNW1, USP33, CSTA, STMN1, REXO4, DIAPH2, PDIA3, DDHD1, TRAF5, EIF5, C16orf54, STMP1, PTPN1, ACAT1, EML4, NPM1, DNAJB14, NDUFA2, RAC1, NDE1, SERTAD1, DCP2, NFKBIA, DBI, EIF3G, STK17A, COX6B1, SEC22B, UBXN4, NCOA4, EXOSC8, TMED4, GZMA, CD63, DHRS7, POLR2L, C11orf58, RBX1, AREG, TAF10, PDCD5, RASGRP2, APOL6, ANKRD13D, STAT5B, HERPUD1, MRPL54, S100A12, TXNIP, COX7A2, DCXR, PPP2R1A, THOC3, TLE5, CHD9, UBC, DYNLT3, RALA, PLAAT4, GLRX, EPC2, ARIH2, MYC, FGFR1OP2, PTPN11, FAM111A, ZNF326, ESYT1, RBM3, EPS15, ARL6IP5, TIMM8B, CAP1, POLR1D, PFDN4, PLP2, SOCS2, LCP1, CYLD, RAC2, ATP6V0B, PPIB, UGCG, PARP9, COX14, ERGIC2, PDAP1, PAN3, TMEM258, TMEM160, PIP4P1, HMGN2, PPP2R2D, CEBPG, GIGYF1, WASHC3, MAP4, CNST, SRSF5, FNBP4, SHFL, SRSF7, ATP5MK, CRYBG1, UBA52, G3BP2, B4GALT1, ARL8A, IFI16, SMU1, SENP5, MIA3, CAST, FRYL, HDGF, POMP, CUL5, IMPDH2, SUPT4H1, SLC40A1, AKIRIN1, DDX3X, GNAS, MX1, AKT3, IFI44, SRSF11, EIF1, RPLP0, AQP3, NDUFV1, XRN2, CD28, CHCHD2, PUM3, PSIP1, STAT1, BRAF, PFDN1, SMARCC1, TMEM256, SBDS, ELF2, MANF, NACA, LAMTOR2, RACK1, PDCD10, SERBP1, DRAP1, LRCH4, ARL5A, CYBA, EIF3L, MOB1A, ZRANB2, ARHGAP30, STAT2, SSR4, CNOT1, HERPUD2, SINHCAF, TUT4, ATP5F1A, PRR13, FYB1, MAP2K2, UFD1, GPRIN3, ARCN1, WDR43, MGAT4A, PHF14, ZNF644, PTEN, HLA-DRB1, SAP25, HNRNPA1L2, ADI1, HSP90B1, SVIP, NDUFB6, CDK5RAP3, TSPYL1, UQCRFS1, PLEKHO1, HNRNPA1, TBL1XR1, TMED10, ERO1A, POLR2J3, YWHAZ, PDE4B, UQCRB, NCK2, TSPYL2, ATP5PF, PCMTD1, CCNK, RBBP6, GLS, METTL5, KRAS, H2AZ2, WBP11, TULP4, KLF2, SELENOF, NUP50, HSPA5, IFRD1, SF3B5, USP3, ZNF292, KDM2A, POLR2G, ZNF106, HLA-C, SLC38A2, CEMIP2, HEBP2, EGLN2, CST3, ERBIN, COX20, THAP5, USP47, GSTO1, TMEM59, DYRK1A, SRSF6, LRRFIP1, FNDC3A, YWHAB, GTF2H5, TSPO, DHX29, YME1L1, CD81, PSMB3, TRAPPC10, CDC42, EIF4A1, MAPKAP1, TLE4, NHSL2, METTL26, SH3YL1, TLN1, NUCLEOLIN, NDUFA11, RNF216, DAZAP1, OPTN, PJA2, RPAP2, ERGIC3, AMD1, ARAP2, PAK2, MIER1, DUS1L, PPP2R5C, NSD3, ARL4A, CD52, ASCC3, USP34, KAT7, ZC3H7A, PARP8, ARRB2, SLC25A3, TRA2A, SMAP2, ANK3, LAMTOR5, COX4I1, CCR7, XRCC6, C8orf33, GIMAP1, ERLEC1, SEM1, TMX4, TRAPPC1, TZMP1, FCMR, BTG3, ZNF90, PHTF2, SENP7, GSPT1, WAC, DUT, N4BP2L2, MYCBP2, OSTF1, NHERF1, TMOD3, HNRNPDL, AKR1B1, XAF1, SOCS3, BZW1, PIGC, TNRC6B, ELOB, UQCR11, SMIM10L1, RASSF3, MCPH1, ARL6IP1, GZMM, CHMP7, PAFAH1B1, DOCK10, DYNLL1, GSDMD, ABHD17A, DENND2D, MVP, MBP, KLRB1, USP15, CYCS, C1orf56, ENO1, SPG7, ATXN1, PPP4R3A, MCUB, PKM, NCOA7, PELI1, CHORDC1, CALR, SLC2A3, CLEC2D, PYCARD, ANAPC11, IQGAP2, PSMB7, ZBTB1, FAM133B, PTPRC, UVRAG, CKLF, SMIM26, HNRNPU, RNF149, MCRIP1, ATP5F1B, CIRBP, PDS5A, SLFN5, CNOT9, SAT1, AP1G1, ENSA, TMSB4X, ORMDL1, NDUFB11, HINT1, RPSA, SYNRG, CORO1B, BCL7C, RASA2, UIMC1, S100A9, KTN1, MXI1, NOP10, FERMT3, MNDA, NCF1, IL6ST, PPP1R35, PFDN6, ZAP70, FKBP5, GOLGA8A, ATP5MG, LUC7L, CTSD, COX5B, TOMM7, CDC73, FAAP20, SLC2A4RG, ORMDL2, YPEL3, ARL4C, PTRHD1, KARS1, VPS51, HLA-A, ICAM3, UBXN1, LPIN2, CFL1, ADTRP, UBAC2, VAMP5, APRT, TAF1D, HNRNPL, EDF1, DENR, BUB3, TRAPPC6A, HMGB2, S100A10, HLA-DPB1, TCEA1, GTF2B, ATP5ME, PPP2R2A, QKI, SRP19, TMED5, ETS1, SYTL1, H1-4, HERC2, PRKCSH, IFI27L2, HNRNPAB, GZMK, PIBF1, UBE2V1, LMAN2, TUBA1C, SPCS3, STIM2, SAMHD1, PHF11, WHAMM, SRRM1, LRRC75A, IDH3G, CARD16, ATP5PD, SLC20A1, SSBP4, BCAS2, GIMAP2, STX2, JAK1, REXO2, DAD1, PAXBP1, PNRC2, PLSCR1, LSM8, PLAC8, BEX3, SH3BP5, ADSL, RAB14, INPP4B, RAB22A, TRAF3IP3, RESF1, EIF3I, DAP3, PPP1R10, PRDX1, ABT1, SERINC5, THUMPD1, CD55, MAP1LC3B, MTDH, CNOT2, CNBP, LYZ, CAND1, BHLHE40, SAR1A, LTB, NOL7, UBE2S, SOCS1, NBEAL1, PSMA4, C12orf57, SMARCA5, FOXP1, WASF2, NDUFS4, EEF2, NBDY, PITPNB, BUD23, HSD17B10, STAU1, HIF1A, ELK3, CEP95, UTP23, SRSF2, SETD5, UXT, PIAS1, TMBIM6, SELENOS, VPS13A, EIF4A2
